Paper: PMC4587291
Gene lists read by software from the paper's tables and supplementary files (Rummagene). Names were converted to human gene symbols, whatever the organism studied; row order is not kept.

Column: v1.xml-Table_3-Gene
Genes (7): TGFB2, TGFBR1, IL6, TGFB1, TGFBR2, IL4R, TGFB3
